Source: Rummagene, which extracts columns of genes from supplementary tables. Genes are given as human symbols even where the study used another organism, and not in the table's order.

Genes (15): ACTB, ARNT, ARNT2, BARD1, FANCD2, FLG, FN1, PDPN, SIM2, SNAI2, SOD2, SPRR1A, TWIST1, VIM, XRCC5
Column: CAS-109-1121-s012.xlsx-Sheet1-Unnamed_1
Caption: the indicated reference value (2−ΔΔCt). Primers used for the study are listed in Table **S1**  Click here for additional data file

Paper: PMC5891185
